Paper: PMC12294580
Gene lists read by software from the paper's tables and supplementary files (Rummagene). Names were converted to human gene symbols, whatever the organism studied; row order is not kept.

Column: genes-16-00791.nxml-Table_1-Gene_ID
Genes (27): DICER1 SRPRA AGO2 FZD6 RNF138 HNRNPM CCND1 TUG1 NUFIP2 MLXIP VEGFA CCND2 PTEN REL E2F3 PPTC7 MYCN CREG1 ATP2A2 CDK6 SERBP1 HIF1A EEF1A1 PSMD7 SIRT1 EGFR KLHDC10

Column: genes-16-00791.nxml-Table_2-Gene_ID
Genes (19): AP2B1 ADAM15 AP3S2 GLUD1 ATP1A1 EXTL3 CTDSPL AFF4 DNAJC10 CTC1 GTF2I ABR DDX3X AMMECR1L GPAM CUL3 ATM RCBTB1 GTF2H2C
